Source: Rummagene, which extracts columns of genes from supplementary tables. Genes are given as human symbols even where the study used another organism, and not in the table's order.

Genes (5): GAPDH MAP2 NES PAX6 PROM1
Column: pone.0044087.s007.xls-Supplemental_Table_1-Unnamed_1
Caption: synthesis were performed as described previously [16]. Primer sets for RT-qPCR are listed in **Table S1**  Primer sets used for RT-qPCR analysis. (XLS)  Click here for additional data file

Paper: PMC3429438
